Gene lists read by software from the paper's tables and supplementary files (Rummagene). Names were converted to human gene symbols, whatever the organism studied; row order is not kept.

Genes (26): KL, ZBED3, GLIS3, G6PC2, GIPR, CRY2, ELP1, GCKR, FADS1, WARS1, P2RX2, PDX1, FOXA2, SLC2A2, TOP1, GRB10, RREB1, SLC30A8, PROX1, ADCY5, AMT, MADD, DNLZ, GLS2, ADRA2A, MTNR1B
Column: 41598_2019_45823_MOESM2_ESM.xlsx-Supplemental_Table_2-Unnamed_1
Caption: variants associated with fasting glucose change over time at genome-wide significance level (P < **5**)  Supplemental Tables

Genes (55): TMEM163, HMG20A, WFS1, TLE1, VPS26A, DUSP8, GIPR, C2CD4A, JAZF1, LPP, ZMIZ1, TBC1D4, RASGRP1, DGKB, DMRTA1, ASB3, PPARG, HMGA2, HLA-B, ANKRD55, TLE4, GRK5, IRS1, SLC30A8, HNF4A, KCNQ1, MAEA, MC4R, RBMS1, KLF14, GRB14, ATP8B2, ADCY5, DNER, FTO, ADAMTS9, IGF2BP2, PAX4, ANK1, SRR, PROX1, MTNR1B, THADA, SPRY2, TMEM154, CCND2, PRC1, CDKAL1, UBE2E2, CCDC85A, GLIS3, LAMA1, BCAR1, TCF7L2, KLHL42
Column: 41598_2019_45823_MOESM2_ESM.xlsx-Supplemental_Table_3-Unnamed_3
Caption: variants associated with fasting glucose change over time at genome-wide significance level (P < **5**)  Supplemental Tables

Genes (46): FOXN2, SLC2A2, KLF4, BET1L, FREM3, S1PR3, FN3KRP, TCF7L2, CDKAL1, GAS6, KL, HK1, SYN2, SLC20A2, FTO, SENP1, ADCY5, SLC30A8, ATP11A, DGKB, ATAD2B, ARAP1, ANK1, SPTA1, KCNQ1, SCRN3, TMC6, ATXN2, G6PC2, MTAP, CDH3, CITED2, ABO, PHB2, CDT1, USP4, MTNR1B, TMPRSS6, SYF2, H4C1, FADS2, MYO9B, ERAL1, PDX1, FAM234A, CNTN5
Column: 41598_2019_45823_MOESM2_ESM.xlsx-Supplemental_Table_4-Unnamed_1
Caption: variants associated with fasting glucose change over time at genome-wide significance level (P < **5**)  Supplemental Tables

Genes (8): BAMBI, LRATD1, GRM8, HCRTR2, SEPTIN9, SLC35B3, WRN, SSB
Column: 41598_2019_45823_MOESM2_ESM.xlsx-Supplemental_Table_6-Unnamed_13
Caption: variants associated with fasting glucose change over time at genome-wide significance level (P < **5**)  Supplemental Tables

Paper: PMC6602949
